Paper: PMC3576930
Source: Rummagene, which extracts columns of genes from supplementary tables. Genes are given as human symbols even where the study used another organism, and not in the table's order.

Column: ijo-42-03-1018.pdf-3-Unnamed_0
Genes (8): BCL2L1, BCL2, TNF, TP53, CD70, TNFRSF10B, TP53BP2, TNFRSF10A
